Paper: PMC11242980
Source: Rummagene, which extracts columns of genes from supplementary tables. Genes are given as human symbols even where the study used another organism, and not in the table's order.

Column: molecules-29-02958.nxml-Table_1-Unnamed_2
Genes (9): C12orf57, C2, C3, C4A, C5, C6, C7, C9, SUPT20H
